Paper: PMC5642973
Source: Rummagene, which extracts columns of genes from supplementary tables. Genes are given as human symbols even where the study used another organism, and not in the table's order.

Column: v1.xml-Table_1-Gene
Genes (33): DENND6B TNFRSF21 PAG1 EID3 CD14 TLR4 NDEL1 EFNA4 BIRC3 JPH1 SLC16A5 MAT2A NFKBIZ PRR15L NAMPT HRCT1 SLC9A1 SGK1 PIM3 SLC16A9 ADORA2B WSCD1 NET1 ZSWIM6 SCNN1G CKLF TSKU SOWAHC TRIM38 CBLB CYP24A1 ST3GAL4 HAS3

Column: v1.xml-Table_2-Gene
Genes (8): UCKL1 MFSD2A EPHA2 ERCC1 ELAPOR2 CLRN3 UPP1 ZSWIM4

Column: v1.xml-Table_3-Gene
Genes (11): SH3YL1 CD1D YWHAB POLB IYD CASP7 CRIPT SFMBT1 NSA2 CCR4 ZNF334
